Paper: PMC10763113
Gene lists read by software from the paper's tables and supplementary files (Rummagene). Names were converted to human gene symbols, whatever the organism studied; row order is not kept.

Column: 12967_2023_4837_MOESM4_ESM.xlsx-Sheet1-id
Caption: 187 proteins specifically binding to GBP1 were finally found in Caski cell line (Fig. 1**4**)  Additional file 4: Table S1. 187 GBP1-specific interacting proteins
Genes (179): CSNK2A2 RPL29 DAP3 TOP2A CSPG4 FLII MRPS16 CAVIN3 ARF1 SNRPD2 MACROH2A2 ATP5F1B PKP3 U2AF2 SIPA1L1 ACTC1 MRPS26 MRPL23 SLIRP MRPL50 RPS9 RPS27A HNRNPK HADHB SF3B1 RBM28 TNXB KCTD2 NEFH MCM3 MYO1C S100A2 CSNK2B DDX52 PMPCB ITGB4 RPS26 MT-CO2 EPRS1 TRA2A MRPS9 DDX3X MRPL4 RBM25 MRPS7 DDOST LBR KRT6C RAB8A MRPS5 VDAC2 HNRNPA3 ITPR3 MRTO4 LLPH RPL3 AP2A1 ERO1A RPL31 SRSF7 RPS5 KRT79 NIP7 TARS2 DYNLL1 ERLIN1 ATAD3A U2AF1 COPA NUP155 LAMA3 PRPF6 KCTD5 LAMC2 DDX46 PGAM5 H2AZ1 INA ACLY DYNC1H1 MRPL44 DHCR24 GNAI3 LAMB3 MRPL21 C16orf96 HSP90AB1 SOX10 LUC7L2 PTCD3 EPDR1 RPSA PLRG1 RPL36 YWHAQ ATP5F1C RPS2 NOL7 EBP DHX15 ATP2A3 H1-0 RPS16 SRP14 MRPS28 RPL9 SNRPD3 MRPS23 RPL13A AURKAIP1 SRSF2 MPRIP MRPL13 MATR3 SERPINE1 PRP4K RPL10 NAT10 MRPS27 RPL24 RALY DDB1 HACD2 CANX RBM14 MRPL19 KDELR1 EEF1A2 TRAP1 H2BC26 FASN FLNA MRPS14 XRCC5 MYO5A HADHA RPS24 UQCRC2 VCP PAK1IP1 PLEC SMARCA5 TECR MRPL49 HNRNPA1 MAJIN SNU13 MRPS24 NHP2 MRPL38 KHNYN RPL26L1 NOP2 RRS1 THRAP3 CFAP100 MRPS2 EIF2S3 PARP1 HDGFL2 DEK ARF4 MRPL43 MFAP1 EIF2S1 TCOF1 PRPF40A RPS27 SART1 SNRNP200 IBTK SPTBN1 SRRM1 CYP51A1 SNRPD1 S100A10 DMKN CTNND1 DDX54
